Paper: PMC3398260
Source: Rummagene, which extracts columns of genes from supplementary tables. Genes are given as human symbols even where the study used another organism, and not in the table's order.

Column: 1471-2172-13-5.nxml--Unnamed_1
Caption: reduction in the subsequent incidence of clinical malaria in unadjusted or adjusted analyses (Table **4**)  Intracellular and plasma cytokines and chemokines and their association with incidence of malaria during the first and second years of ageIRRIFN-γIL-4IL-10IL-2IL-12IL-1βIL-6TNFIL-5IL-13IL-7IL-17G-CSFGM-CSFMCP-1MIP-1βIL-8
Genes (11): IL5, IL13, IL7, CCL2, TNF, IL4, INSRR, IL6, IL10, IL2, IL17A

Column: 1471-2172-13-5.nxml--Age_months
Genes (10): IL7, CCL2, TNF, IL17A, IL10, IL4, IL6, IL13, IL5, IL2
